Paper: PMC10867479
Gene lists read by software from the paper's tables and supplementary files (Rummagene). Names were converted to human gene symbols, whatever the organism studied; row order is not kept.

Column: FSN3-12-1146.nxml-TABLE_1-Unnamed_6
Genes (11): F2 F7 F9 F10 NRG1 ATP5PF F3 F8 F11 F5 F12

Column: FSN3-12-1146.nxml-TABLE_2-Samples
Genes (10): ATP5PF F9 F2 F7 F12 F10 F8 F3 F5 F11
